Paper: PMC9121553 (part 1 of 6)
Gene lists read by software from the paper's tables and supplementary files (Rummagene). Names were converted to human gene symbols, whatever the organism studied; row order is not kept.

Column: 12993_2022_191_MOESM2_ESM.xlsx-COMT_POS-Workbook_2_COMT_positive_correlates
Caption: Wnt signaling, neurogenesis, and ID and to a lesser extent social behavior (Tables 1, **2**)  Additional file 2: Workbook S2. Gene Ontology analysis of DCX, COMT, and FMR1 hippocampal gene correlates
Genes (1340): A2M, A2ML1, A4GALT, AANAT, ABCB1, ABCC11, ABCC3, ABCC6, ABCG2, ABHD11, ABHD14B, ABHD15, ABHD4, ABI3, ABI3BP, ABTB1, ACAA1, ACACB, ACADS, ACADVL, ACAN, ACAP1, ACBD4, ACBD7, ACOT1, ACOT6, ACOX2, ACP6, ACR, ACSF2, ACSL5, ACTN4, ACY1, ADAM15, ADAM33, ADAM8, ADAMTSL2, ADAMTSL4, ADCY4, ADHFE1, ADIG, ADORA2B, ADRA2B, ADRB1, ADRB2, ADSS1, AEBP1, AFAP1L2, AGFG2, AGT, AGTRAP, AIFM2, AIFM3, AK1, AK7, AK8, AKAP19, AKR1C3, AKR7A3, ALDH1L1, ALDH2, ALDH3B1, ALDH4A1, ALDH6A1, ALDH7A1, ALDOC, ALOX5AP, ALPL, ALS2CL, AMPD3, AMT, ANGPTL2, ANGPTL4, ANGPTL6, ANKRD35, ANKRD54, ANKRD65, ANKRD9, ANO1, ANO7, ANXA1, ANXA2, APOBEC3D, APOBEC3F, APOBEC3G, APOBR, APOC1, APOC2, APOC4, APOE, APOL1, APOL2, APOL3, ARAP1, ARHGAP25, ARHGAP27, ARHGAP30, ARHGAP31, ARHGAP6, ARHGAP9, ARHGDIB, ARHGEF10, ARHGEF15, ARHGEF16, ARHGEF26, ARID5A, ARMH1, ARPC1B, ARSA, ARSG, ASL, ATP10A, ATP13A4, ATP1A2, ATP1B2, ATP4B, ATP5F1D, ATP8B3, AVPI1, AXL, B2M, B3GNT7, B3GNT9, BAD, BAG3, BAIAP2L2, BAIAP3, BARX2, BATF2, BBOX1, BCAM, BCAN, BCAP31, BCAT2, BCL3, BCL6, BCO2, BDH2, BEST1, BGN, BHLHE41, BLVRB, BMP7, BMPR1B, BSG, BST2, BTBD19, BTD, BTG4, BTN3A2, BTN3A3, C10orf105, C10orf62, C10orf67, C11orf16, C14orf180, C16orf54, C16orf86, C16orf89, C16orf96, C19orf25, C1QA, C1QL1, C1QL2, C1QTNF12, C1QTNF8, C1R, C1orf87, C22orf15, C2orf81, C4B, C5AR1, C7orf57, C9orf50, CA4, CA5A, CABCOCO1, CACNG6, CALHM5, CAMP, CAPN12, CAPS, CAPSL, CARD10, CARD6, CASKIN2, CASP10, CASP4, CASP5, CASTOR1, CAVIN1, CBR1, CBY3, CCDC13, CCDC154, CCDC159, CCDC17, CCDC3, CCDC33, CCDC60, CCDC69, CCDC78, CCDC80, CCDC88B, CCDC89, CCDC9B, CCL2, CCNP, CCR10, CCR7, CD164L2, CD27, CD300LB, CD302, CD34, CD4, CD58, CD59, CD63, CD74, CD79B, CD81, CD82, CD9, CDA, CDC50B, CDHR4, CDK2AP2, CEBPA, CEBPB, CEBPD, CERS1, CFAP107, CFAP144, CFAP184, CFAP251, CFAP276, CFAP299, CFAP90, CFAP95, CFAP96, CGB7, CGNL1, CH25H, CHAD, CHADL, CHCHD10, CHDH, CHI3L1, CHI3L2, CHPT1, CHST12, CHST6, CHST7, CIB1, CIBAR2, CIITA, CIMAP1B, CIMAP1C, CIMAP1D, CIMIP2B, CIMIP6, CITED4, CKMT2, CLDN10, CLDN5, CLDND2, CLEC14A, CLEC1A, CLEC2B, CLEC3B, CLIC2, CLMB, CLU, CLXN, CMTM5, CMTM8, CNGA4, COBLL1, COL16A1, COL17A1, COL20A1, COL5A3, COL7A1, COMT, COPZ2, COQ9, COX7A1, COXFA4L2, CPT1A, CRIP1, CRLF1, CRYL1, CSF1, CSF3R, CSPG4, CSPG5, CSRP1, CST3, CTDSP1, CTF1, CTNS, CTSA, CTSD, CTSF, CTSH, CTSW, CTSZ, CXCL16, CXCL3, CXCL5, CYB5R3, CYBA, CYP11A1, CYP17A1, CYP26C1, CYP27A1, CYP4F11, CYP4V2, CYS1, CYTH4, DACT2, DBI, DBP, DBX2, DCXR, DDIT3, DDO, DEF6, DEGS2, DENND2B, DEXI, DGCR6, DGLUCY, DHRS3, DHRS4L2, DHRS7B, DHX58, DIO2, DIPK2B, DLEC1, DNAAF8, DNAH1, DNAH12, DNAH2, DNAH3, DNAI1, DNAI2, DNAI3, DNAI4, DNAJB13, DNAJB2, DNAJC22, DNAJC4, DNMT3L, DNPEP, DOCK6, DPEP2, DPP7, DRAM1, DRC10, DRC11, DRC12, DRC8, DRD4, DTHD1, DTNA, DTX3L, DUSP15, DYDC2, DYNLRB2, DYNLT4, DYNLT5, ECE1, ECH1, ECHDC2, ECM2, ECT2L, EDEM2, EEIG1, EFCAB11, EFEMP1, EFEMP2, EFHD2, EFNA1, EGFL7, EGFL8, EGLN3, EHD2, EHD4, EIF4EBP3, ELF1, EMCN, EMID1, EMILIN1, EML3, EMP2, EMP3, ENDOU, ENG, ENHO, ENKUR, ENPEP, ENPP3, ENTPD2, ENTREP1, EPAS1, EPHX1, EPHX2, EPN2, EPS8L2, EPSTI1, ERAS, ERG, ESAM, ETV7, EXOC3L2, EXOSC7, EXPH5, F3, FAH, FAHD2B, FAM107A, FAM167A, FAM186A, FAM3A, FAM47E, FAM81B, FANK1, FBLN2, FBXO2, FCER1G, FCGRT, FDXR, FES, FGF1, FGF11, FGF22, FGFRL1, FGGY, FGR, FHAD1, FHL5, FIBIN, FILIP1L, FITM1, FKBP2, FKBP8, FLACC1, FLT1, FLT3LG, FMO4, FNDC7, FOSL1, FOXJ1, FOXS1, FRMPD2, FSTL3, FTH1, FTL, FXYD1, FXYD5, G6PC3, GAB3, GABRE, GALR2, GAS2L1, GAS2L2, GAS6, GASK1A, GATA2, GBP3, GCAT, GCSH, GDF1, GDNF, GEM, GFAP, GGT1, GGT5, GHDC, GIMAP1, GIMAP2, GIMAP6, GIPC3, GJA3, GJB6, GLIPR2, GLUD1, GLUL, GM2A, GMFG, GMPR, GNA14, GNGT2, GNLY, GNPTG, GPC5, GPR108, GPR137B, GPR143, GPR146, GPR17, GPR35, GPR37L1, GPR42, GPRC5A, GPRC5B, GPRC5C, GPSM3, GPT, GRAMD1C, GRAMD2A, GRAMD2B, GRAP, GRHPR, GRIN2C, GRIN3B, GSDMD, GSN, GSTK1, GSTM2, GSTM4, GSTO1, GSTT2B, GUK1, HAAO, HACL2, HADHB, HAGHL, HAMP, HAP1, HBD, HCLS1, HCST, HEBP1, HEPACAM, HEPN1, HERC5, HEXA, HFE, HHIPL1, HHIPL2, HIGD1B, HIGD2A, HLA-A, HLA-B, HLA-C, HLA-DRA, HLA-E, HLA-F, HLX, HMGCL, HMX1, HOATZ, HOGA1, HOPX, HRC, HS1BP3, HSD17B14, HSD17B6, HSD17B8, HSD3B7, HSH2D, HSPA12B, HSPA2, HSPB6, HSPB7, HSPB8, HTRA1, HYAL1, ICAM1, ICAM2, ICAM3, ID1, IFFO2, IFI27, IFI27L2, IFI30, IFI35, IFI6, IFIT1, IFIT3, IFITM1, IFITM10, IFITM2, IFITM3, IFNAR2, IFT27, IL12A, IL13RA1, IL17D, IL17RB, IL17RC, IL20RA, IL32, IL6R, INHA, INPP5D, IQCH, IQCK, IRAG1, IRF1, IRF9, ISG15, ISOC2, ITGA7, ITGB4, ITGB5, ITGB6, ITGB7, ITIH5, ITM2C, ITPKB, ITPR3, ITPRID2, ITPRIPL2, IVD, IZUMO4, JMJD8, JOSD2, KANK1, KANK3, KAT2B, KCNJ16, KCNJ8, KCNK7, KCNMB1, KCNU1, KDELR3, KIAA0040, KIF19, KIF6, KLF15, KLF2, KLF4, KLHDC9, KLHL21, KNCN, KNDC1, KPNA7, KREMEN2, KRTAP5-9, KRTCAP2, LAIR1, LAMB2, LAMP1, LAMTOR1, LAX1, LAYN, LBX2, LCA5L, LCAT, LCN12, LCP2, LDHD, LGALS1, LGALS2, LGALS3, LGALS3BP, LGALS9, LGI4, LHCGR, LHFPL1, LHPP, LIMS2, LINGO3, LINGO4, LIPF, LMCD1, LMF1, LMNA, LMO2, LPAR3, LPIN3, LPP, LRMDA, LRP10, LRP2BP, LRP4, LRRC18, LRRC23, LRRC25, LRRC43, LRRC46, LRRC56, LRRC70, LRRC71, LRTOMT, LSP1, LST1, LTB, LTBP3, LTBR, LTC4S, LY96, LYL1, LZTR1, MAK, MAP3K11, MAP3K6, MAP3K8, MAPK12, MAPK3, MAPK4, MARVELD2, MAT1A, MATN2, MB, MED29, MERTK, METRN, MFGE8, MFSD2A, MGMT, MGST1, MGST2, MID1IP1, MIF4GD, MLC1, MMP19, MMP28, MMRN2, MOB2, MOB3C, MOCS1, MORN5, MPV17, MRAP, MRGPRF, MRO, MRPL41, MSLN, MSRB2, MT1E, MT1F, MT1M, MT1X, MT2A, MT3, MTCP1, MTMR11, MTSS2, MUC1, MUC20, MUSK, MVP, MX1, MX2, MXRA8, MYBPC1, MYCBPAP, MYEOV, MYL3, MYO1C, MYO1F, MYO1G, MYO7B, MYOM1, MYOZ1, NACC2, NAGLU, NAPSA, NAT14, NCF1, NDRG2, NDUFAF3, NDUFS7, NEK8, NENF, NEU4, NFATC1, NFATC2, NFKBIA, NHERF1, NHERF2, NHERF4, NHLRC4, NINJ1, NKAIN4, NKG7, NKX6-1, NLRC5, NLRX1, NMB, NME3, NME9, NMI, NMUR1, NOS3, NOTCH4, NOXA1, NPC2, NPEPL1, NPNT, NQO1, NR0B1, NR1H2, NR1H3, NRN1L, NT5E, NTN5, NTSR2, NUCB1, NUDT17, NUDT22, NUDT7, NUDT8, NUPR1, NXNL2, OAF, OAS2, OAS3, OASL, OAZ2, OCEL1, ODAD1, ODAD3, OLAH, OLIG1, OLIG2, OPLAH, OR2H2, OR7C1, ORAI3, OSCP1, OSGIN1, OSMR, OVOL1, OXER1, P2RX4, P2RY2, PAAF1, PACSIN3, PAMR1, PAPLN, PAQR5, PAQR6, PAQR7, PAQR8, PARP10, PARP12, PARP14, PARP3, PARP9, PATL2, PBXIP1, PCBD1, PCSK7, PCTP, PDGFA, PDGFB, PDLIM2, PEA15, PEAR1, PEBP4, PEX10, PEX11G, PGAM2, PGAP3, PGAP6, PGC, PGM1, PHEX, PHF11, PHKG1, PHLDA3, PHLDB3, PHYHD1, PI16, PIERCE1, PIEZO1, PIGV, PIK3IP1, PIPOX, PIR, PIRT, PKD1L1, PKIG, PLAAT3, PLAAT4, PLAC8, PLAT, PLAU, PLCD1, PLCD3, PLEC, PLEKHA4, PLEKHB1, PLEKHF1, PLEKHH2, PLEKHN1, PLEKHO2, PLIN1, PLIN4, PLIN5, PLK5, PLOD3, PLSCR1, PLSCR4, PLTP, PLXDC1, PLXNB3, PMP22, PNKD, PNPLA2, PNPLA7, PODN, POLD4, POLR3H, PON1, PON2, PON3, POU5F2, PPARA, PPARD, PPIC, PPM1J, PPP1R13L, PPP1R3C, PPP1R3E, PPP1R3G, PPP2R5A, PRAM1, PRCD, PRCP, PRELP, PRICKLE3, PRODH, PRR22, PRRG2, PRX, PSENEN, PSMB10, PSMB11, PSMB8, PSMB9, PSME2, PSTPIP1, PTDSS2, PTH1R, PTK6, PTPRCAP, PTRH1, PYCARD, PYCR2, PYDC1, PYGM, RAB20, RAB31, RAB34, RAB3IL1, RAB43, RAC2, RAMP1, RAMP2, RAMP3, RANBP3L, RANGRF, RAPGEF3, RARG, RARRES2, RASAL3, RASGRP4, RASIP1, RASL12, RASSF4, RBCK1, RBKS, RBPMS, RCSD1, RDH16, REEP6, REM1, RENBP, RETSAT, RGN, RGS11, RGS20, RGS22, RHBDF1, RHBDF2, RHBDL1, RHOC, RHOJ, RHPN2, RIBC1, RIBC2, RILP, RILPL2, RIN3, RIPK3, RLBP1, RNASE1, RNASET2, RND2, RNF135, RNF144B, RNF167, RNF224, RNF32, RNPEPL1, ROM1, ROPN1L, RORC, RPGR, RPH3AL, RPL3L, RPS6KA4, RRAD, RRAS, RREB1, RSPH1, RTKN, RTP4, RUNX1, RUNX3, RYR1, S100A11, S100A13, S100A14, S100A16, S100A2, S100A3, S100A6, SAT1, SAXO4, SAXO5, SCAMP2, SCAMP4, SCARA3, SCARB1, SCARF1, SCARF2, SCGB2A1, SCRN2, SCUBE2, SDC4, SDCBP2, SDF4, SDR42E2, SDS, SDSL, SEC14L2, SEC14L4, SEC14L6, SEC16B, SELENBP1, SEMA3G, SEPTIN1, SERPINA1, SERPINA3, SERPINB1, SERPINB6, SERPINB9, SERTAD1, SFT2D1, SFXN5, SGSH, SHC2, SHE, SHFL, SHISA4, SHROOM1, SIDT2, SIPA1, SIRPG, SIRT2, SLC10A1, SLC11A1, SLC12A3, SLC12A4, SLC12A9, SLC13A5, SLC14A1, SLC15A3, SLC16A11, SLC23A1, SLC25A18, SLC25A28, SLC25A35, SLC25A48, SLC27A1, SLC27A3, SLC27A5, SLC2A5, SLC34A3, SLC35D2, SLC35H1, SLC38A12, SLC38A3, SLC39A13, SLC3A2, SLC41A1, SLC43A1, SLC44A2, SLC44A3, SLC47A2, SLC48A1, SLC49A3, SLC4A4, SLC50A1, SLC5A4, SLC5A9, SLC66A3, SLC6A16, SLC6A8, SLC7A10, SLC9A9, SLCO2B1, SMAD7, SMARCD2, SMOC2, SMOX, SNTA1, SNTB1, SOCS1, SORBS3, SORCS2, SOX13, SOX17, SOX18, SOX8, SP100, SP110, SP140L, SPAG6, SPAG8, SPARCL1, SPATA18, SPATA20, SPATA24, SPATA3, SPATA4, SPATA6, SPATS1, SPEF1, SPI1, SPMIP6, SPOCD1, SPOCK2, SPRY2, SPSB1, SQOR, SQSTM1, SRARP, SRD5A2, SREBF1, SRGN, SRPK3, SRPX, SSC5D, SSH3, SSPN, ST6GALNAC1, ST6GALNAC2, ST6GALNAC4, ST6GALNAC6, STARD8, STAT5A, STAT6, STBD1, STING1, STOML3, STUB1, STX11, SWI5, SYNE3, SYNGR2, SYTL1, SYTL4, TAGLN, TAL1, TAMALIN, TAP1, TAPBP, TAPBPL, TAS1R1, TBX2, TBX3, TBX6, TBXA2R, TCEA2, TCEA3, TCF7, TCIRG1, TCL1A, TCN2, TECR, TEKT1, TEKT3, TEKT4, TENT5B, TESC, TEX264, TFAP2E, TFEB, TFF3, TGFB1, TGFB3, TGM2, TGM3, THBS3, TIE1, TIMP1, TIMP3, TIMP4, TINAGL1, TLCD1, TLCD2, TLR2, TM9SF1, TMBIM1, TMCO4, TMEM102, TMEM106A, TMEM129, TMEM134, TMEM141, TMEM150A, TMEM156, TMEM176B, TMEM179B, TMEM184A, TMEM184B, TMEM190, TMEM204, TMEM205, TMEM219, TMEM222, TMEM223, TMEM238, TMEM270, TMEM37, TMEM42, TMEM45B, TMEM51, TMEM54, TMIGD2, TMPRSS5, TMPRSS9, TMT1A, TNFAIP3, TNFRSF14, TNFRSF1A, TNFRSF1B, TNFSF12, TNFSF12-TNFSF13, TNFSF13, TNK2, TNNI3, TNS1, TNXB, TOB1, TOGARAM2, TOM1, TP53AIP1, TPCN1, TPP1, TPPP2, TPPP3, TPST2, TRAF1, TRAF3IP2, TREM1, TREX1, TRIL, TRIM22, TRIM29, TRIM38, TRIM47, TRIM7, TRIM8, TRPM4, TSC22D3, TSC22D4, TSNAXIP1, TTC16, TTC29, TTC34, TTLL10, TTLL6, TTLL9, TTYH1, TUBA4B, TXNRD2, TYK2, TYMP, TYROBP, UAP1L1, UBA7, UBTD1, UBXN11, UCN, UNC13D, UNC5CL, UNC93B1, UPB1, UPP1, USHBP1, VAMP3, VAMP5, VASN, VAX2, VEGFB, VMO1, VPREB3, VSIR, VWA1, VWA2, VWA3A, VWA3B, VWA5B1, WAS, WDR38, WDR93, WFDC1, WFS1, WIPI1, WTIP, XAF1, XYLT2, ZBTB7B, ZBTB7C, ZC3H12A, ZC3H12D, ZCCHC24, ZCWPW1, ZDHHC1, ZDHHC11, ZDHHC24, ZFYVE21, ZMYND10, ZMYND12, ZMYND15, ZNF385A, ZNF469, ZNF580, ZNF688, ZP1

Column: 12993_2022_191_MOESM2_ESM.xlsx-COMT_NEG-Workbook_2_COMT_negative_correlates
Caption: Wnt signaling, neurogenesis, and ID and to a lesser extent social behavior (Tables 1, **2**)  Additional file 2: Workbook S2. Gene Ontology analysis of DCX, COMT, and FMR1 hippocampal gene correlates
Genes (677): AACS, ABL2, ACAT2, ACTR1A, ACTR3, ACTR8, ADD2, ADSS2, AFF3, AFF4, AGTPBP1, AKT3, ALG11, ALKBH8, ALPK1, ALS2, ANAPC1, ANKRD12, ANKRD28, ANKRD50, AP1AR, AP1G1, AP4E1, APAF1, API5, ARHGEF2, ARID4A, ARID4B, ARK2C, ARMC1, ARMC8, ARMCX5, ARPC5, ASNSD1, ASXL3, ATAD2B, ATF7IP, ATP1B3, ATP8A2, ATRX, ATXN3, ATXN7L1, AUTS2, AVL9, AZIN1, BACH2, BCL11A, BCL11B, BCLAF1, BICD1, BRCC3, BRWD3, BZW2, C10orf88, C2orf15, CAB39, CADM1, CAMSAP1, CAND1, CAPN14, CASP8AP2, CAVIN4, CBLB, CCAR1, CCDC112, CCNT2, CCNYL1, CCP110, CCT5, CCT6A, CD200, CDC27, CDC42EP3, CDC5L, CDC7, CDK19, CDV3, CELF1, CELSR3, CEP120, CEP15, CEP170, CEP78, CEP85, CERS6, CGGBP1, CHAMP1, CHD9, CHML, CHMP3, CHRNA5, CHUK, CLMP, CLVS1, CLVS2, CNOT2, CNOT6, COMMD2, COP1, COPS3, COQ3, CPSF6, CREB1, CSDE1, CSE1L, CSGALNACT2, CSNK1G1, CSNK1G3, CSRNP2, CSRNP3, CSTF3, CTCF, CTR9, CUL1, CUL2, CUL3, CUL5, CWC22, CXADR, CYB5R4, CYRIB, DAAM1, DACT1, DCAF17, DCC, DCP2, DCTN5, DCUN1D5, DDX10, DDX20, DDX21, DDX3X, DDX46, DDX5, DDX52, DENND5B, DENR, DGKI, DHX15, DHX29, DHX36, DHX57, DICER1, DIS3, DIXDC1, DNAJA1, DNM1L, DYNC1LI1, DYRK2, EAF1, EFNB2, EIF2A, EIF2AK4, EIF4G2, ELAPOR1, ELAVL2, ELAVL4, ELOVL6, ELP2, EML1, ENC1, ENOX1, EPB41L3, EPC2, EPHA3, EPHA4, EPHA7, EPM2AIP1, ERCC4, ERCC5, ETNK1, EXOC6, EXOG, FAM117B, FANCL, FASTKD1, FAT4, FBXO11, FBXO45, FEM1B, FER, FERRY3, FGD4, FIG4, FLVCR1, FSD1L, FXR2, FYTTD1, G2E3, G3BP2, GATAD2B, GDAP2, GEN1, GFM2, GFPT1, GNL3, GPR12, GPR21, GPR63, GPRASP3, GPRIN3, GRIP1, GRPEL2, GSK3B, GTF3C4, GTPBP10, HAUS3, HBS1L, HCRTR2, HDAC2, HDIP1, HDX, HEATR5B, HECA, HECTD1, HECW1, HEMK2, HERC1, HMG20A, HMGB3, HMGCR, HNRNPA3, HSDL1, HSPA14, HSPA4, HUNK, HUS1, HYCC1, IBTK, ID1, IGFBPL1, INO80D, INTS6, INTS7, IREB2, ITSN1, JAKMIP2, JMJD1C, JMY, JRK, KAT6B, KBTBD6, KBTBD7, KCNA3, KCNB2, KCNH7, KCNRG, KDM6A, KHDRBS2, KIAA0408, KIAA1549, KIAA1586, KIDINS220, KIF21A, KIF2A, KLF7, KLF8, KLHL11, KLHL14, KLHL23, KLHL8, KPNA1, KPNA4, KPNA5, KRAS, L2HGDH, L3MBTL3, LARP1B, LATS1, LCOR, LEO1, LGALSL, LHFPL5, LIPG, LPGAT1, LRCH1, LRCH2, LRP12, LRPPRC, LRRTM2, LZIC, LZTS1, MACO1, MAGEE2, MAK16, MAP1B, MAP2, MAP3K7, MAPK6, MAPK8, MARK1, MATR3, MBOAT2, MCPH1, MED1, MED13, MED13L, MED7, MEGF9, METAP1, METTL8, MIOS, MLLT3, MMAA, MORC3, MPHOSPH10, MRPL30, MRPL42, MRPL45, MRPS30, MSH3, MTMR4, MTMR9, MYEF2, MYO5B, NAA15, NAA25, NAA30, NAA35, NBEA, NCBP1, NCOA2, NEDD4L, NEUROD6, NEXMIF, NFIB, NFX1, NFXL1, NFYA, NHEJ1, NHLH1, NKAPD1, NOL11, NOL4, NR2C2, NSD1, NSD3, NSG1, NSUN3, NUAK1, NUDT3, NUFIP1, OCIAD2, OGT, OLA1, ORC2, OSBPL8, OTUB2, PAK1IP1, PAK3, PANK1, PANK3, PANX1, PAPOLG, PBRM1, PCDHB3, PCM1, PDE10A, PDE1A, PDE4D, PDE7A, PDIK1L, PDS5B, PGAP1, PGBD1, PHF14, PHF20, PHF20L1, PHIP, PHTF2, PIK3C2B, PIK3C3, PIK3CA, PITPNB, PLAA, PLCL2, PLEKHA8, PLK2, PLXNA4, POLB, POLR2B, POLR2D, POLR3A, POLR3B, POP1, PPA1, PPIP5K2, PPM1L, PPP1R17, PPP2R3A, PPP2R5E, PRDM10, PRDM2, PRDM4, PRDM8, PRKAR2B, PRKCI, PRR14L, PSMD1, PSMD11, PSME4, PSPC1, PTBP2, PUM2, PUS7L, PWWP2A, QTMAN, RABEP1, RAD1, RAD18, RAD50, RALGAPB, RALGPS2, RANBP2, RANBP6, RARS1, RASA1, RASAL2, RASL11B, RB1CC1, RBFOX2, RBM18, RC3H2, RELCH, REV1, RFX7, RGP1, RIC8B, RICTOR, RIF1, RIOK1, RLIM, RNF111, RNF182, RNGTT, RNMT, ROBO2, RPP14, RPS6KA6, RPS6KB1, RPUSD4, RRP1B, RSBN1L, RSF1, RTF1, RUNX1T1, SACS, SBNO1, SCAF8, SCAI, SCYL2, SDAD1, SEC22A, SEC63, SECISBP2, SEMA3A, SEMA3C, SERAC1, SESTD1, SET, SETBP1, SETDB2, SEZ6, SFMBT1, SH3BP5, SHISA2, SHPRH, SIAH3, SLC24A5, SLC36A4, SLC38A1, SLC39A6, SLC4A7, SLC4A8, SLC67A2, SLC6A15, SLCO5A1, SMARCAD1, SNRPB2, SNX30, SOCS7, SOX5, SPAST, SPATS2, SRP72, SRPK1, SRRM4, SSH2, ST18, STAM, STAU2, STK4, STMN1, STRAP, STRBP, STX6, STX7, SYNRG, SYT14, TAF2, TBC1D19, TBPL1, TBR1, TCERG1, TCF20, TCF4, TCP1, TDRD3, TDRKH, TFAM, TFB2M, THSD7A, THSD7B, THUMPD1, TIAM2, TIGD2, TIMM8A, TIPRL, TMEFF1, TMEM169, TMEM170B, TMEM81, TNKS, TOMM20, TOP2B, TOPBP1, TPP2, TRIM24, TRIM33, TRIM36, TRMT6, TSLIG3B, TTC21B, TTC3, TTF1, TTL, U2SURP, UAP1, UBA6, UBE2K, UBE2NL, UBE3A, UBE4B, UBP1, UBQLN1, UBR1, UBTD2, UBXN2B, UBXN7, UCK2, UGGT1, UPF2, UPF3B, USP13, USP14, USP27X, USP33, USP37, USP42, USP47, USP6NL, USPL1, UTP14A, UTP14C, UTP15, UTP20, VASH2, VEZT, VKORC1L1, VPS33A, VRK1, VTI1A, WDR12, WDR3, WDR43, WDR47, WNK3, XKR7, XPR1, XRCC5, YTHDC2, YTHDF2, YWHAQ, ZBED11, ZBTB11, ZBTB24, ZBTB35, ZBTB41, ZBTB44, ZBTB6, ZBTB8A, ZC3H6, ZC3H8, ZCCHC7, ZFP1, ZFP14, ZFP28, ZFP30, ZFP37, ZFP82, ZFPM2, ZFTA, ZKSCAN2, ZMYM2, ZNF10, ZNF184, ZNF189, ZNF195, ZNF197, ZNF2, ZNF223, ZNF239, ZNF248, ZNF25, ZNF253, ZNF26, ZNF277, ZNF280D, ZNF281, ZNF285, ZNF286A, ZNF287, ZNF292, ZNF33A, ZNF33B, ZNF35, ZNF354A, ZNF354B, ZNF354C, ZNF398, ZNF420, ZNF430, ZNF451, ZNF462, ZNF484, ZNF486, ZNF493, ZNF506, ZNF510, ZNF518B, ZNF525, ZNF527, ZNF566, ZNF569, ZNF570, ZNF578, ZNF583, ZNF595, ZNF605, ZNF615, ZNF623, ZNF626, ZNF644, ZNF654, ZNF670, ZNF675, ZNF677, ZNF682, ZNF697, ZNF699, ZNF708, ZNF714, ZNF737, ZNF776, ZNF778, ZNF780B, ZNF791, ZNF84, ZNF845, ZNF91, ZNRF2, ZRANB1, ZSCAN2, ZUP1, ZWILCH, ZYG11B, ZZZ3

Column: 12993_2022_191_MOESM2_ESM.xlsx-FMR1_POS-Workbook_2_FMR1_positive_correlates
Caption: Wnt signaling, neurogenesis, and ID and to a lesser extent social behavior (Tables 1, **2**)  Additional file 2: Workbook S2. Gene Ontology analysis of DCX, COMT, and FMR1 hippocampal gene correlates
Genes (542): ABCD2, ABCE1, ABI2, ACBD3, ACSM3, ACTR2, ADK, AFF4, AGGF1, AGL, AHCTF1, ALG11, AMMECR1, ANGEL2, ANKRD13C, ANP32E, AP4E1, API5, APPBP2, APPL1, ARFIP1, ARHGAP12, ARHGAP5, ARID4A, ARID4B, ARK2N, ARL5A, ARL5B, ARMC1, ARMH4, ARPP19, ARSK, ASAP1, ASAP2, ATE1, ATF1, ATL2, ATM, ATP11B, ATP13A3, ATRX, AZI2, BACH1, BAG4, BCAT1, BCLAF1, BLM, BLTP3A, BLTP3B, BMPR2, BMS1, BNIP3L, BPNT2, BRD7, BROX, BRWD1, BRWD3, BZW1, C11orf58, C1orf21, C2orf69, C3orf38, C5orf24, CAB39, CALU, CANX, CAP1, CASP8AP2, CBLL1, CBR4, CCDC117, CCDC43, CCDC88A, CDC27, CDC40, CDC42SE2, CDC5L, CDC73, CDKL3, CEBPZ, CEP20, CEP350, CEP57L1, CEP76, CEP97, CHCHD7, CHD9, CHMP1B, CHMP3, CHUK, CKAP2, CLDN12, CLINT1, CLSPN, CLVS2, CNOT4, CNOT7, COG6, COMMD10, COPB2, CPSF2, CRBN, CREB1, CRNKL1, CUL3, CUL4B, CUL5, CWC22, CYB5R4, DARS2, DBT, DCK, DDHD1, DDX1, DDX10, DDX18, DENND4A, DENND5B, DHX36, DIAPH3, DLAT, DLD, DMXL1, DNAJA2, DNAJC10, DNAJC24, DNTTIP2, DPY19L3, DPY19L4, DR1, DTWD1, DUS4L, E2F3, EAF1, ECD, EEA1, EHBP1, EID1, EIF2AK4, EIF2S1, EIF3A, EML5, ENAH, ENTPD1, ERGIC2, ESCO1, ESF1, ETNK1, ETV3, EXOC5, FAM91A1, FBXL3, FBXO11, FCHO2, FGFR1OP2, FIP1L1, FMR1, FNDC3A, FNIP1, FPGT, FRS2, FSTL5, GABPA, GATC, GFM1, GLCCI1, GLIPR1, GLO1, GMCL1, GMCL2, GOLGA5, GOLPH3, GOPC, GORAB, GOSR1, GPATCH2, GPBP1, GTF2A1, GTF2I, GTPBP10, GUF1, GULP1, GXYLT1, H2AZ2, HACE1, HBS1L, HCCS, HDAC9, HEATR1, HELZ, HERC4, HNRNPA3, HNRNPH2, HOOK3, HS6ST2, HSPA13, HSPA9, HTATSF1, IARS2, IBTK, ID1, IDE, IFT80, IKZF5, IMMT, IMPACT, INSIG2, INTS2, INTS6, IPMK, IPO11, IPO7, IPO8, ITCH, ITGB8, JAK2, KATNAL1, KCTD3, KIAA1143, KIAA1586, KIF21A, KIF5B, KIN, KITLG, KLF3, KLHL15, KMO, KPNA4, KRIT1, KRR1, L2HGDH, LARP1B, LARP4, LEMD3, LIN54, LRBA, LRP6, LRRC40, LRRC58, LRRCC1, LTN1, LYSMD3, MACIR, MAGI3, MANEA, MAP4K3, MAT2B, MBIP, MED13, MED4, MIA3, MIB1, MIER1, MINDY2, MIS18BP1, MKLN1, MMUT, MOB1A, MOB1B, MORC3, MRPL19, MRPL35, MSH3, MTDH, MTIF2, MTMR6, MTREX, MTX3, MYEF2, MYO1B, NAA50, NAF1, NARS1, NBN, NBR1, NCK1, NF1, NIPBL, NKRF, NOC3L, NPAT, NUCKS1, NUDT12, NUDT15, NUDT21, NUFIP1, NUFIP2, OPA1, OSBP, OSBPL8, OTUD4, OTUD6B, PAIP2, PALS1, PAPOLA, PAQR3, PARP1, PARP11, PCM1, PCMTD1, PCNP, PDE12, PDGFD, PDS5B, PDZD8, PFN2, PGGT1B, PGRMC2, PHF10, PHF3, PHKB, PIK3C2A, PIK3C3, PIK3CA, PIK3R4, PIKFYVE, PITPNB, PKN2, PLAA, PM20D2, PNRC2, POLI, POLK, PPHLN1, PPIG, PPIL4, PPM1A, PPM1B, PPM1L, PPP1CB, PPP1CC, PPP1R12A, PPP2CA, PPP2R2A, PPP4R2, PPP6C, PPP6R3, PRKAA1, PRKAA2, PRKCI, PRMT3, PRP4K, PRPF18, PRPF38A, PSIP1, PTPN4, PUM2, QSER1, RAB3GAP2, RAB8B, RABL3, RAD21, RALGAPB, RANBP2, RANBP9, RAP2A, RAP2C, RAVER2, RB1, RB1CC1, RBBP5, RBBP8, RBM18, RBM26, RBM27, RCBTB1, RCN2, RDX, RFC1, RHOT1, RIF1, RLIM, RMND5A, RO60, ROCK1, ROCK2, RPAP3, RPE, RPRD1A, RPS6KA3, RPS6KA5, RPS6KB1, RRP15, RSF1, SACM1L, SACS, SATB1, SBNO1, SCAF11, SCRN1, SCRN3, SEC22B, SEC23IP, SEC63, SEL1L, SENP2, SENP6, SENP7, SESN3, SETX, SGCB, SHPRH, SIKE1, SIPA1L2, SKIL, SLC10A7, SLC24A5, SLC25A24, SLC25A40, SLC30A9, SLC33A1, SLC39A10, SLMAP, SLU7, SMARCA5, SMC2, SMCHD1, SMNDC1, SNAPC3, SNRNP27, SNX13, SNX16, SOCS4, SP3, SPDYA, SPOPL, SPTLC1, SPTY2D1, SRFBP1, SRSF10, STAG2, STAM, STAM2, STK38L, STRN3, SUGT1, SUZ12, SYNCRIP, TAF1B, TAF9B, TAOK1, TASOR, TAX1BP1, TBC1D15, TBC1D23, TBCEL, TBL1XR1, TDP2, TERF1, TET2, TFCP2, THAP5, THUMPD1, TIAL1, TM9SF3, TMED5, TMEM106B, TMEM135, TMEM170B, TMEM33, TMEM65, TMF1, TMTC3, TMX3, TOGARAM1, TOP1, TOX, TPP2, TRAPPC8, TRIM23, TRIM33, TRIP11, TRIP12, TRNT1, TSLIG3B, TSN, TSNAX, TTC21B, TTC33, TUBGCP3, TUT7, TWSG1, TXNDC16, TYW5, UBA2, UBE2W, UBE3A, UBR1, UBR3, UBR7, UBXN4, UCHL5, UEVLD, UFL1, USO1, USP16, USP33, USP38, USP47, USP8, USP9X, UTP14C, UTP23, VCPIP1, VPS26A, VPS37A, WAC, WASHC4, WASHC5, WBP11, WBP4, WDFY1, WDR26, WRN, XPO4, XPOT, XRN1, YAF2, YES1, YME1L1, YTHDF3, ZBTB11, ZBTB44, ZC3H12C, ZC3H14, ZDBF2, ZDHHC15, ZDHHC21, ZEB1, ZFP91, ZFR, ZIM2, ZNF227, ZNF507, ZNF615, ZNF644, ZNF654, ZNF680, ZNF721, ZNF770, ZNF800, ZRANB2

Column: 12993_2022_191_MOESM2_ESM.xlsx-FMR1_NEG-Workbook_2_FMR1_negative_correlates
Caption: Wnt signaling, neurogenesis, and ID and to a lesser extent social behavior (Tables 1, **2**)  Additional file 2: Workbook S2. Gene Ontology analysis of DCX, COMT, and FMR1 hippocampal gene correlates
Genes (165): A1BG, ACAP1, ACAP3, ACCS, ADAM33, ADAMTS14, AK1, ARFRP1, ARHGAP8, ARSA, ATAD3B, ATG9B, ATOX1, B3GALT4, BEST4, BNIPL, BOK, BTBD18, C19orf25, C1QTNF9, C20orf204, CALML6, CATSPERG, CBY3, CCDC154, CCDC24, CCR10, CDC42EP2, CDK2AP2, CERS1, CERS4, CES4A, CLCF1, CRIP3, D2HGDH, DCST2, DNAAF1, DNASE1L2, DRC12, DVL1, EHBP1L1, ELMO3, ENTPD8, EXD3, FAM167B, FAM3A, FBF1, FBXL8, FCSK, FITM1, FSTL3, FTCD, FUT2, GAMT, GAS6, GBGT1, GDF1, GLI4, GPR137, GPR35, HAGHL, HIP1R, HLA-DQB2, HSF4, HSPB2, ID1, IGFBP6, INSL5, ITGB1BP2, IZUMO4, JAG2, JMJD7, JMJD7-PLA2G4B, KANK3, KIF19, KLK14, KRTAP5-7, LENG9, LIME1, LYG2, MAFK, MAGEC3, MAMDC4, MAPK11, MAPK15, MIB2, MICALL2, MOB2, MOK, MX2, MZF1, NANOS3, NAPSA, NDUFS7, NEIL1, NIBAN3, NME3, NOXA1, NPFF, NRG2, ODAD1, P2RY11, PACS2, PALM, PARP10, PAXX, PCSK4, PDIA2, PHLDA3, PIGQ, PLA2G4B, PODNL1, POLR2I, PPP1R16A, PRR5, PRR5-ARHGAP8, PRSS55, PRX, PTDSS2, PTRH1, REEP6, RELB, RFNG, RING1, S100A2, SCAMP4, SCNN1D, SEBOX, SH2D6, SIGIRR, SLC12A9, SLC16A8, SLC22A5, SLC25A41, SLC27A1, SLC49A3, SMPD2, SPAG8, SPHK2, SPSB2, STAB2, TBC1D10C, TBKBP1, TEKT4, TMEM150A, TMEM191C, TMEM238, TPRN, TRIM47, TRMT61A, TSGA10IP, TYMP, UPP1, UTF1, VMAC, VMO1, VSIG8, VTN, WASHC1, WDR13, WDR86, WTIP, ZFAND2B, ZFTRAF1, ZGPAT
